Paper: PMC6792489
Gene lists read by software from the paper's tables and supplementary files (Rummagene). Names were converted to human gene symbols, whatever the organism studied; row order is not kept.

Column: CAM4-8-5850-s001.xlsx-Supplementary_Table_S1-Unnamed_2
Caption: an adjusted P‐value of the F‐statistic < 0.05, and these are provided in Table **S1**  Click here for additional data file
Genes (381): ETNK1, TRAPPC9, TMPRSS15, AIDA, ATG13, DLD, FIRRM, AP2A2, TFRC, CLU, EZH2, NOCT, ADM2, HTATSF1, ZNF277, PAK2, RARS1, SEC23A, ABAT, INPP5K, HGH1, PDIA2, SAMD9, KNTC1, MERTK, STRN3, ENO1, QKI, CDC7, KIF20B, CETN3, ATP1B3, EEF2, CDC6, NEK2, DDX46, PCYT1A, DNAJC13, TRPS1, C17orf75, RECQL, PHACTR1, UBE4B, ERGIC2, TNS1, TAF1D, VEGFA, MAP3K3, VDAC1, NUP62CL, STAM2, AGFG2, IRS1, CAND1, OGFRL1, ACTR3, POT1, ZC3H15, XPO1, CHEK1, NUP107, MBD4, KIF11, CACFD1, ORC4, ZNF180, RAB11FIP1, SAFB, FMO3, PSMC2, SCUBE2, HOMER2, EEF1E1, KCNC1, SOX13, GMPR, WDR11, DICER1, HLTF, TCF3, APAF1, PRMT2, CAP1, SOX14, BUB1B, PPP2CA, OLR1, SH2D3A, CCDC90B, SCARA3, DTL, CHD4, MBP, RAB1B, POLQ, PDCD11, RAP2C, ATG3, OSTM1, PICALM, RPL27, PBXIP1, TACC1, CDC25C, KCNQ1, RRM2, HMMR, PAQR3, RAB2A, C2CD5, NAMPT, DBF4, PMAIP1, GPR162, ACTR1B, ZFAND3, PLSCR1, PIGR, DPYSL2, RPAP3, DKK3, SLK, PCDH7, OPA1, COPS8, BAZ2A, CPNE7, WDTC1, PPT1, CERK, UBA3, RAP2A, STAT5B, KIF15, ATAD2, UBN1, SPC25, SELENBP1, ECT2, RFC3, SPDL1, ATP6AP2, CUL4B, C6orf47, SRP72, PCLAF, HAT1, CEP57, CDK17, SARS2, STEAP1, MOCS1, SOAT1, CHERP, GGPS1, FLOT2, LSM8, FGF18, FLNC, IFIH1, MKI67, BCAS3, TOP2A, ASPM, CHMP2B, NFIC, FAM117A, ARHGAP33, RPS18, RPL8, CSE1L, BZW1, FOXO3, ARHGEF15, TMEM38B, RTCA, EEF1A1, MAD2L1, FCGRT, TECPR2, RAP1B, GPSM2, DNAJC2, SERBP1, MAP4K3, DLAT, MED14, ARG2, RPS28, SDHAF1, HEXB, RMND5B, ZWINT, CETN2, FGFR1, MCF2L, RACGAP1, MYOD1, CDC14B, EFCAB14, NPTN, SNX2, CENPF, SLC43A1, GCA, SMC2, COX5B, VBP1, SNAPC2, NCAPG2, RAD54B, ACKR1, BCAN, DYNLT3, CENPI, RAB11FIP2, DCUN1D4, SIK3, DNAJC4, SMC3, GOLT1B, SHCBP1, PPP1R12A, MELK, FAM53B, B3GALT2, ASAH1, ARFIP2, FASTKD2, DAAM2, PUF60, GPAA1, IGF2BP3, SH3PXD2A, UBE2D1, DIO3, CCNB1, UBAP2, DSCC1, TASOR2, DRD2, YY1, SZRD1, VPS26A, HILPDA, BRIP1, RPS16, MSH6, SLC4A7, DUS4L, RAX, RRBP1, SMPD1, XPOT, FAM3C, ADH1B, FAM110D, NAA50, COL3A1, ADCY9, NOTCH1, LAMP2, SGF29, B4GALT5, SRRM2, LRIF1, H2BC5, ADAM10, ORC5, FOXF1, GSDMD, LAMP3, GAPDH, MRPL52, CHRDL1, PPP1R11, LDHB, KIF2A, TWF1, SPAG16, CENPE, DNAJC9, CCDC93, AOC3, PAICS, RPL37A, MRPL57, ACTL6B, RASA1, ZNF500, ZNF443, HNRNPL, SUCO, PIP4K2B, MMP25, SATB1, MCM6, TPX2, NUSAP1, NFATC1, TBC1D22A, ZFHX3, STAG2, BSDC1, SLC7A1, CAST, RAD50, GPI, BLTP2, RPL27A, RP2, MED16, ZC3H4, EEF1D, CAT, ILF3, NDUFA5, RPL38, TBX2, MS4A4A, PIK3R2, PLPP3, CEP55, CLEC16A, CLEC7A, GMNN, BAIAP3, CREBZF, MAP3K8, PICK1, CFL1, HUWE1, ADAM9, TMEM165, NUP205, POLE2, RAB1A, LMNA, CAPZA2, C1D, SMC4, DMXL2, TRIP13, KIF14, KLHL20, ACTB, ACAP2, PHKA1, MAPK9, POSTN, FHL1, CYCS, FBXO28, CDK1, STX1A, EIF2S2, BLZF1, SUPT7L, PPP1R13B, ALOXE3, EED, RAD51AP1, ADAMTS8, H3-3A, CDX2, HSPA9, STX12, KDM6A, LAIR1, RPLP2, BRD2, WDR44, BUB1, SQLE, ATP5PB, SOX4, CD40, ABL1, TMPO, CAPZA1, RPS10
